Paper: PMC11382697
Gene lists read by software from the paper's tables and supplementary files (Rummagene). Names were converted to human gene symbols, whatever the organism studied; row order is not kept.

Column: KEPI_19_2397297.nxml-Table_1-Gene_Name; KEPI_19_2397297.nxml-Table_3-Gene_Name; KEPI_A_2397297_SM0033.xlsx-Table_S9-Unnamed_3
Genes (10): AUTS2, CLCN7, LDHAL6A, MADD, MREG, NEU4, NUP88, PNMA8A, RPTOR, SDK2

Column: KEPI_A_2397297_SM0033.xlsx-Table_S3-Unnamed_8
Genes (46): ABL2, ADAM12, AP2A2, ARHGAP22, ARID1B, AUTS2, BTN2A2, BTN3A2, BUB1, CLCN7, CPNE3, DSTYK, EZR, FAM20C, GPRIN2, KLF6, KRT18, LDHAL6A, LLGL2, MADD, MAP4K1, MGMT, MREG, NEU4, NPTXR, NUP88, PC, PCNX1, PDE4D, PNMA8A, PPFIBP2, PSKH1, PXT1, RBMS3, RETNLB, RPS13, RPTOR, SDK2, SH3BP4, SMCO2, SMYD3, SNX30, SREBF2, SRF, SSTR1, TRABD2B

Column: KEPI_A_2397297_SM0033.xlsx-Table_S5-Unnamed_4
Genes (13): AUTS2, CLCN7, DDB2, LDHC, MREG, NUP88, PIWIL2, PNMA8A, PPT2, RPTOR, SDK2, TRIOBP, ZNF587

Column: KEPI_A_2397297_SM0033.xlsx-Table_S6-Unnamed_2
Genes (27): ACP2, CHMP6, DDB2, DHX33, GABBR1, LDHC, LGALS1, MYBPC3, NOL12, NOTCH4, NR1H3, PDXP, PNMA8A, PNMA8B, RABEP1, RPAIN, RPTOR, SDK2, SPI1, TRIOBP, ZFP57, ZNF134, ZNF154, ZNF211, ZNF586, ZNF671, ZNF776
